Paper: PMC9822106 (part 126 of 178)
Source: Rummagene, which extracts columns of genes from supplementary tables. Genes are given as human symbols even where the study used another organism, and not in the table's order.

Column: pcbi.1010761.s009.xlsx-Epi_GEMs-V5336
Genes (43): NHSL2, ZBED2, KIF22, CA2, SOX4, LRRC37B, ST6GAL1, LIMD1, CCL3L3, BCL2A1, ZNF266, PDGFRL, ZDHHC2, EIF5AL1, LRRC7, CCL2, FAM110D, ZNF879, RTKN2, TTLL4, MT1M, POGLUT1, CLDN11, DTHD1, GEM, TGFB3, TBX21, LIN7A, ADAP2, STEAP2, LGALS7B, MMP23B, ZSCAN9, GPR137B, P2RX5, RCAN2, CALHM6, BGN, FCRL1, HACD4, CSGALNACT2, RGS2, TMEM255B

Column: pcbi.1010761.s009.xlsx-Epi_GEMs-V5337
Genes (41): ARMC2, SPON2, ADARB1, ZNF808, ZNF778, ADGRL4, PPIAL4G, TNNC2, MAOB, DUSP10, PRKCA, ABCD1, GPNMB, NRP1, IDO1, PROSER1, PRKCE, IL13RA1, KIAA0586, BEX5, RNASEL, ATXN1, C5orf22, NUP43, NEIL2, SMIM22, PXYLP1, RNASE1, PELI1, MAGIX, UBE2V1, TMOD1, SMPD3, ANKRD35, MIEF1, HSF4, H4C3, HAVCR2, MYBL1, RCOR1, ZNF506

Column: pcbi.1010761.s009.xlsx-Epi_GEMs-V5338
Genes (40): IL36RN, PCLAF, IFI44L, MT1M, DHFR2, MAN1C1, TFPI2, FAM78A, IL33, ADAMTS2, DPP4, PECAM1, ZNF597, MBNL3, EPB42, MMP17, PLBD1, STC1, TIRAP, ITGAM, BIRC5, AMZ1, EMSY, LYNX1, MMP23B, ZNF546, VCAN, HARBI1, TIE1, SHROOM4, BNIP3L, TNIP3, TRIM39, SLC7A5, THY1, PDK3, RP2, S100A7, ACRBP, IL1B

Column: pcbi.1010761.s009.xlsx-Epi_GEMs-V5339
Genes (37): LRRN3, TREM2, PRG4, ZEB1, DOCK2, ITPR2, SYTL2, CCDC80, HEG1, JUNB, GRK3, ASPN, INPP5F, SPATA2L, CLIP4, ADARB1, RAB33A, WDR27, ADAP2, SIGLEC1, KANK3, TMIGD2, C11orf96, FCER1G, ENPP5, BCAT1, KLK1, IL1B, NFATC1, LYPD2, FLVCR2, MYCT1, JAZF1, ZNF182, ANKAR, CRISPLD2, CD101

Column: pcbi.1010761.s009.xlsx-Epi_GEMs-V5340
Genes (38): ST3GAL6, INPP5A, ZNF680, KRT1, CCDC88A, XYLT2, FAXDC2, ABI3, FANCB, EPS8L1, ADARB1, SERP2, SMIM14, LTA4H, MITF, GOLGA8A, KLHL20, CD38, GRHL1, ZNF169, PTPRG, S100B, PKIG, NOTCH3, GALNT1, RFWD3, ZFYVE16, TSHZ3, DGLUCY, HSPA6, AGA, SPATA6, IL18R1, ARHGAP24, DNAJC27, RPS6KC1, PDE7B, PLPP3

Column: pcbi.1010761.s009.xlsx-Epi_GEMs-V5341
Genes (41): NEIL1, RAB24, CAPN10, CST7, EIF3C, NCR3, CDHR3, PTGDS, KIF21B, APOLD1, DUOXA2, BTN3A1, TIMP1, RHEX, ULK2, HSPB8, APOM, CCL4L2, MITF, NR2F2, VSIG4, MFHAS1, CEP290, VPS11, PRF1, TSPAN7, PDE2A, LRRC32, KLK1, MCTP1, SRGAP2B, IGFLR1, ESM1, TMEM116, CD247, ACTR3B, TRMT2B, NBPF12, SELENOP, SARM1, LRRC26

Column: pcbi.1010761.s009.xlsx-Epi_GEMs-V5342
Genes (48): KRTDAP, TMC5, MCM3, ADRB2, OLFML3, TENT5A, TGFA, ALG11, CD200, PCNX2, RNF214, BLTP3B, BPIFB1, SGK1, SRGN, CLDND2, CD52, RANBP10, TKTL1, RHCG, CPLX1, PLAU, SOD3, RNF157, SLC24A1, SERPINB4, TMT1A, CACNB1, FAM24B, BTK, SPON1, C2CD2L, WDFY4, TNFRSF13C, SCN9A, PTP4A3, HEPHL1, MPZ, DFFB, SLFN11, RAB33A, GJA1, RPUSD2, RFFL, KCTD2, MB, ANKDD1A, TMSB15B

Column: pcbi.1010761.s009.xlsx-Epi_GEMs-V5343
Genes (37): SPON2, IL36G, CDHR3, GREM1, AMPD3, ZAP70, KRT6A, ZNF467, KLK1, PAQR8, HSPA6, MAGEE1, ZNF37A, KLF12, STAG3, PPM1K, RHPN1, SCGB1A1, FAM184A, CYP1B1, PLXDC2, RELL2, ADGRF1, SNAI1, S100A9, PAEP, GRB10, FLVCR1, MICAL2, ASAH1, BLM, LHFPL6, ARHGEF3, ATP8B4, CCDC9, RIPK3, CDC14A

Column: pcbi.1010761.s009.xlsx-Epi_GEMs-V5344
Genes (36): EID2B, LPCAT4, APOE, SMOX, SLPI, POU5F2, SOX18, ZFP82, SRGAP2, LCAT, CD7, PTGDS, ACKR4, CLDN11, ZNF701, ARK2C, IL2RB, TNIK, ZNF25, PDE2A, NOCT, VIPR1, ZNF26, MMRN2, PLA2G6, SLN, ASPM, OSBPL7, ZNF784, FAM184B, MEST, GZMB, TIMP2, GBP1, ATF1, ADAM15

Column: pcbi.1010761.s009.xlsx-Epi_GEMs-V5345
Genes (39): BBC3, GABBR1, C1QC, NTS, MBNL3, COX18, BEND7, PIP5K1B, ZNF385D, SAA2, BLM, KCTD12, PPP1R3F, RND1, TAMALIN, CLDN10, KLF4, LYZ, AXIN1, ZNF48, CCR4, SDCBP2, STC1, GPX1, CD8A, ST8SIA1, STAT4, RHOJ, CSTB, PCOLCE2, PLXDC2, ZBTB22, IL26, SH2D1B, NCR1, KPNA5, TIMP3, MIGA2, CR2

Column: pcbi.1010761.s009.xlsx-Epi_GEMs-V5346
Genes (43): TFEB, KMO, NCCRP1, BACH2, KRT1, ZRSR2, TGFBI, CXCL11, APOD, TTC7A, TTC13, ZNF484, R3HCC1L, SLAMF9, CCL28, IGLL5, ENO3, CXCR5, DUSP5, PLEKHN1, CMPK2, FAIM2, KYAT1, GPRC5A, MYO15B, ZNF211, MSMB, PTCRA, FIBIN, SIT1, REL, TNFAIP6, ITGB2, ABCB10, PGPEP1, ZFYVE26, DLL4, TPM2, PDGFRB, S100B, OSBPL5, SQLE, BTBD9

Column: pcbi.1010761.s009.xlsx-Epi_GEMs-V5347
Genes (37): CHD7, PMS1, ZSCAN12, TFPI, ZNF829, SOAT1, APOBEC3A, LMNA, TUBGCP6, LAMA3, RUBCNL, RAPGEF6, OLFM2, CTHRC1, ZNF800, BBS2, PLPPR2, DTX3, ZNF587B, FMO4, TLNRD1, MYOM2, DNAAF9, GNG2, SERPINB9, BCL2L14, ZNG1B, KLRG1, EID3, RIC8B, SELENOO, SSH1, METRNL, SLC16A10, SLC25A42, OSCAR, CDK5R1

Column: pcbi.1010761.s009.xlsx-Epi_GEMs-V5348
Genes (35): IFIT2, NOMO3, TNS2, TBC1D24, FAM177B, CLIP4, H2AC8, SH2B2, NAGA, ZNF410, ZNF784, DENND1A, STMN3, ZDHHC18, SST, MLC1, CTSZ, PTGDR, ACAA2, ZNF517, ZNF493, TLR10, PRRT2, DEPDC5, TENT5C, SH2D3C, TAS2R14, IRF8, ZNF180, BOD1L1, KLRD1, TUBB6, NFATC2, MAN2B2, PDK3

Column: pcbi.1010761.s009.xlsx-Epi_GEMs-V5349
Genes (41): CD7, MAP9, YPEL1, HOXD9, MAN2A2, UBE2C, GSTM3, EMB, CD86, KLF12, NIBAN3, PHC1, LTF, SULT1B1, TMEM191B, PRKCQ, RNGTT, FXYD3, RTKN2, ZNF211, ARRB1, PGLYRP2, TMEM143, LIPH, GREM1, CASD1, C19orf47, MXRA8, ZNF775, TCFL5, DKK1, BASP1, ARPIN, CATSPERG, KPNA2, INPP5B, NEXN, MS4A1, RPL7, TCL1A, PDPN

Column: pcbi.1010761.s009.xlsx-Epi_GEMs-V5350
Genes (39): GSTP1, KDM4C, CTSL, SMIM22, IRF9, PRKCB, TDO2, CAPRIN2, DGKE, ISG20, OPRM1, S100A6, PIM2, LYPD2, ZFAT, CFAP410, ZNF134, ZNF699, ZNF687, HPS3, CHRNE, ARSG, FUT4, EPHX2, RASGRP1, MYL2, TNFAIP6, OXNAD1, TREM1, MB, SERPINE1, IDO1, CEP295, MLH3, OASL, NR2F2, RAB11FIP1, CUL9, DNAAF9

Column: pcbi.1010761.s009.xlsx-Epi_GEMs-V5351
Genes (35): MS4A4A, TNFRSF1B, SIK3, LIMK1, TMEM131L, GALNT6, ACTN1, CA2, IFIT5, HCAR2, GRAP2, EIF5AL1, HVCN1, IL6ST, WDR83, WDR27, UBE3D, ZNF626, USP35, TFRC, PRF1, PLAC8, NOP9, APH1B, IL12RB1, RARA, APOBEC3G, PRR7, ZNF384, FHL1, SORL1, PCDH12, NCOA7, PDK1, SCX

Column: pcbi.1010761.s009.xlsx-Epi_GEMs-V5352
Genes (34): DUS2, GDPD5, GZMM, DENND2C, PSAP, PDGFRL, TMEM164, CBX4, KRABD2, UCN, ABI3, ACSS1, ADGRE1, RAB3D, ZNF518B, H1-2, DPYD, SDR42E2, METTL16, CD14, CES4A, THBS2, NFIB, CDC20, AMDHD2, SOX9, WWP2, PLEKHB1, SFXN3, MAPK11, TCAP, LDB2, ZNF626, ANKRD35

Column: pcbi.1010761.s009.xlsx-Epi_GEMs-V5353
Genes (40): AKR1C2, TREM2, TNFAIP6, HEG1, ZNF512, TTC31, TMEM100, DPEP2, ZNF880, HNMT, FCRL1, SDE2, ZNF280C, EAF2, GATD3, PGGHG, DSG3, KCNK5, RND1, ADGRL4, PLEKHG2, DCP1B, KLF10, FILIP1, RAB12, SERPINI1, DNAAF9, GPX3, BEND7, IFI44L, ELMO2, GAB1, CH25H, GNL3L, MVB12B, PGAP6, ARSD, SERPINB4, CSGALNACT2, POLM

Column: pcbi.1010761.s009.xlsx-Epi_GEMs-V5354
Genes (36): HOPX, CA13, TLE4, LRG1, OMD, CDCA7, FABP4, CCDC146, ZNF549, VCAN, ADM5, TRANK1, HIRA, EMB, DRAM1, COG2, ZNF784, CST6, NID1, ADGRF1, QTMAN, TAF4, MNMIP1, TAL1, PGAP1, CSGALNACT1, MON1B, NAPB, HS3ST1, ZBTB41, IGHMBP2, CST3, SESN2, NEK8, TRIM35, RANBP10

Column: pcbi.1010761.s009.xlsx-Epi_GEMs-V5355
Genes (39): FBXW8, LEAP2, ARHGAP27, ITGA9, COL4A1, GLUL, NPPC, RAD51D, TMTC1, KLK1, OSBPL5, RABL2A, SCN3B, FCMR, COL1A2, ACKR4, SLC26A2, PRDM8, DPYD, IKZF5, CXCL12, TMPRSS11E, TTC32, SOCS2, CLCA4, KCTD2, SLC22A15, TMEM200A, E2F5, ELL, ZNF439, BRCC3, KLRK1, ZNF100, ITGA1, TMEM40, ANKAR, PGD, SLC25A45

Column: pcbi.1010761.s009.xlsx-Epi_GEMs-V5356
Genes (40): MBTD1, NEK5, SATB1, DIO2, SENP1, NOXA1, SLC25A42, KCNE3, SERP2, PLB1, HS3ST1, ZNF528, PFKFB4, FANCB, TLR6, EBLN2, RHBDD1, GGT1, HIP1, ZNF675, ZGLP1, C1QB, LAMP3, FHIT, ADAMTS4, SMIM1, SNAI3, NBPF15, AKAP7, SERPINB13, CENPW, STK39, CACNA2D4, DUOXA2, C2CD5, FILIP1L, ATE1, TACSTD2, SLC39A8, FHIP1B

Column: pcbi.1010761.s009.xlsx-Epi_GEMs-V5357
Genes (40): LYPD2, SMIM8, HYPK, B3GAT1, KCNK6, CYP2R1, FGFBP3, JAKMIP2, ZNF554, PCYT2, MSR1, ZNF683, HACD4, POLR3A, ZNF182, TXN, FBXO33, STARD9, SH2D3C, CYP24A1, CD6, BTBD9, YBEY, F8, ZNF559, TMC5, PNMA5, L3MBTL4, IL2RB, HEY1, GIMAP8, PDGFB, PGGHG, TSPYL2, GJA4, VAV1, OSBPL5, SLC25A45, SLC16A4, EPCIP

Column: pcbi.1010761.s009.xlsx-Epi_GEMs-V5358
Genes (44): KRT15, PDK4, DPP4, TSPYL4, RNASE6, MYO15B, POU5F2, PATL2, ZFYVE28, CCNB1, PPP1R12B, SLC23A2, CD59, PYROXD2, RGS9, EPB41L3, TREM2, MCF2L2, RNF41, ZNF253, GSR, DGKQ, TOX, DHFR2, RALGPS2, COX4I2, GPX3, STARD9, CDAN1, HBB, CDH23, GMEB2, SPOCK2, ZNF273, H4C8, DKK1, ABCA2, ACRBP, AKAP7, CPT1A, TENT5A, KRT75, GPR82, TMEM154

Column: pcbi.1010761.s009.xlsx-Epi_GEMs-V5359
Genes (39): CD19, APBA2, ZNF100, GPR35, INPP5A, PIGA, SBSN, CRYAB, LRP2BP, CEP78, CMTM2, PLAGL1, SYT15, ZFAT, BTG1, PLEKHG2, PARD6A, GOLGA8Q, HPGD, TMEM71, FAS, RSKR, CD8A, ZNF675, ZGLP1, ADGRL2, ZFYVE28, SCPEP1, TNFRSF10D, MMS22L, NEIL2, OLFM2, PPIAL4G, PDLIM4, CH25H, LILRB1, HOMER1, VPREB3, XCL1

Column: pcbi.1010761.s009.xlsx-Epi_GEMs-V5360
Genes (40): BICRAL, GMIP, ETV2, FLVCR2, PHF12, ALDH1A3, DGCR8, SLC23A2, ACKR3, BCL9L, LY6G5C, NOSTRIN, KICS2, CPNE7, CEACAM5, WDR54, GAB2, PYHIN1, GZMM, P2RX7, ATE1, SH2D1B, SLC43A2, AGER, GATA2, TMEM45A, ANKRD44, ZNF836, CCP110, CNEP1R1, NAMPT, CEP120, ANKRD28, AGL, NXPE3, GTF3C1, NLRP12, TTBK2, NAALADL1, C2orf42

Column: pcbi.1010761.s009.xlsx-Epi_GEMs-V5361
Genes (41): SOS2, SH2B2, PDIK1L, MYO5A, SLAMF6, GAS6, KRT13, HSDL1, KLK6, PAPPA, ZNF792, EPHB6, COX4I2, NAP1L5, KIF13B, LCN2, DCAKD, RUNX3, LRRC2, MARF1, ADAMTS4, WFDC1, PRDM8, MMP14, LAMP5, LMCD1, INPPL1, CENPL, PHLDA1, PRDM15, TTLL4, ARHGAP18, CLEC14A, PDZK1IP1, IL36G, ZFYVE26, SPATA13, SMCR8, ZNF280C, MOB1B, CR2

Column: pcbi.1010761.s009.xlsx-Epi_GEMs-V5362
Genes (38): GADD45B, IL23A, ABAT, GPR146, PXDN, RBP7, MILR1, SEMA3A, TFPI2, HOXD8, H1-4, FHL1, APBB1, ACP6, ASS1, GLUL, PABPC1L, TFEC, RUBCNL, UBA1, PPM1K, FCER1A, RAD54L2, RGS16, CD19, CCRL2, SH2D2A, STAG3, S100A4, CISH, CLEC4E, ZNF550, NBPF3, APOBEC3A, ATXN1L, EOMES, CCN5, ZNF77

Column: pcbi.1010761.s009.xlsx-Epi_GEMs-V5363
Genes (38): TIGD1, ZNF345, AEBP1, GCSAM, MICAL1, INO80B, HAS2, MOB1B, MMP7, ACAP3, CD69, TNNC2, PAK1, MT1M, FBN1, FAM177B, MNMIP1, SMARCD3, FBF1, PHC1, STXBP6, PROB1, DPT, ICOS, KCNG1, CR2, C1QA, ZNF773, MED26, TRAF5, PPP1R14A, HBB, COL9A3, CPLX1, DAPK1, USP32, PGGHG, CEP128

Column: pcbi.1010761.s009.xlsx-Epi_GEMs-V5364
Genes (42): LDLRAD4, VMO1, FEM1C, TEPSIN, LIPH, CD40LG, CENPF, RHOBTB3, ADAMTS2, ADHFE1, COL17A1, CDHR3, SLC36A4, TADA2B, ZNF329, TFF3, PGAP6, MINDY1, ZNF41, F3, SLC45A3, EFEMP1, GRN, SARDH, MT1E, ZNF517, FICD, POMC, TDRD9, MYB, CD93, TMEM62, NBPF11, TTC9, RIGI, SRGAP2B, ACTA1, HAS2, SLC9A9, RGS3, RND1, P2RX1

Column: pcbi.1010761.s009.xlsx-Epi_GEMs-V5365
Genes (40): FAM174B, AMPD3, SORD, ACTA1, TRAT1, GPR15LG, YBEY, HHAT, SMAD7, ZDHHC21, STAG3, C10orf95, DHX58, MSR1, SNCG, JMJD6, RAB33A, SERPINB3, VNN1, CYP27A1, SORL1, PRR7, SPN, MIS18BP1, NRF1, PDZD8, TPCN1, LRRC37B, SMKR1, IKZF2, ATP9B, LCAT, MSMB, CA13, ISG15, GSTA1, CD226, PTP4A3, PARP15, GAB3

Column: pcbi.1010761.s009.xlsx-Epi_GEMs-V5366
Genes (34): TUBB, TRIM66, TMEM143, ST3GAL2, GEM, CPNE2, NCF4, MT1E, MGLL, CTSW, SFRP2, CHST15, MARCKS, TMEM106A, RLN2, LRRC37A2, INPP4A, EMILIN2, CSKMT, GJB2, WIPF3, EXD3, PABPC3, DUSP2, TVP23C, E2F5, FAM76B, CPVL, DOCK11, SLC5A3, ANKRD44, ANGPTL2, PIP4P2, CCL17

Column: pcbi.1010761.s009.xlsx-Epi_GEMs-V5367
Genes (41): ATP1A3, GALNT6, ZSCAN18, LIPH, TAGLN, ZNF333, KIR3DL2, IPO8, CSF2RB, SPMIP8, MON1B, INPP5A, SPRR1B, CRTAM, FANCB, MEOX1, CEACAM5, THRA, PLPP5, CP, CD80, NUDT7, NEK8, ARL11, FICD, FMO5, QTGAL, SULF1, CUL9, CD28, ASGR2, AMDHD2, GPD2, SERPINH1, PDE7B, METTL8, ZNF587B, NTNG2, ZNF184, NUAK1, DGAT2

Column: pcbi.1010761.s009.xlsx-Epi_GEMs-V5368
Genes (37): ZNF747, PHACTR1, PLEKHG3, ZNF420, PARP16, CD200, RIPOR2, CARD11, PLAC9, CAPG, CD244, ATP6V1A, LRRC8B, TNFRSF21, ADGRG3, SEL1L3, SLC23A2, RAPGEF6, KLK1, VNN2, ACP6, GTF2H2C, CLCA2, CD247, NUAK1, A2ML1, AHCYL2, MAN1C1, CPD, NSMAF, PCSK1N, YPEL1, TLR2, NR2F2, BEX4, ZBTB16, SATB1

Column: pcbi.1010761.s009.xlsx-Epi_GEMs-V5369
Genes (39): C2, INSL3, ZNF740, COQ10A, MCOLN2, CACUL1, SIT1, SPON2, CAV1, SRPX, GPX3, DGCR6, CDK1, NEIL1, VPS52, PGAP3, ZBTB16, RHOV, PLXDC2, DIABLO, ZNF155, TNFRSF1B, ZBTB32, NAIP, SLC38A7, IL11, GASK1B, ZNF683, GAPDH, KRT15, SLC18A2, GALNT7, PACSIN1, GJA1, SLFN12, SHISA2, NOD2, IL1R1, FAM184A

Column: pcbi.1010761.s009.xlsx-Epi_GEMs-V5370
Genes (38): ZNF821, NAF1, LIN7A, TMTC1, GRB10, N4BP3, C2CD3, EEIG2, LRBA, PRKACB, MIEF1, JSRP1, DUOX1, ZFP30, SGMS2, KCNJ2, TNFSF12, CAPG, S100Z, SERPINB4, PALM, CD248, IER3, CD40LG, OSBPL11, TUBB4B, TRANK1, GGT5, ARHGEF6, INKA2, MPEG1, MYO6, SNX30, CARNS1, KLK11, HERC6, PLA2G6, RPL23A

Column: pcbi.1010761.s009.xlsx-Epi_GEMs-V5371
Genes (33): VAV3, LPAR6, NXPE3, PCOLCE2, GTPBP2, HPSE, ACTC1, LRRC8C, CXCL8, TAS2R4, RPGR, BCL11A, MPV17L, KLK11, ZNF611, METRNL, C2, C2CD2L, NNMT, SLC10A7, CCN1, AMDHD2, SLAIN1, KBTBD8, KLC1, CCRL2, RASD1, CD83, HHAT, GABARAP, ITGAX, DUOXA2, SP140

Column: pcbi.1010761.s009.xlsx-Epi_GEMs-V5372
Genes (37): UBAP1L, KLRC1, ADAMTS9, CXCL6, TGM2, CCDC191, ZNF626, ANKS3, HYPK, GAS6, RAMP3, LRRC69, ACSL6, LRRC7, AXIN1, SERP2, ADA, ATP8A1, CD68, LTA, CD9, ADIRF, TMEM143, RETREG1, CFL2, C12orf76, CDH6, ISLR, HNMT, HSF4, CD81, SLC7A5, ZNF773, ZNF141, CD1C, LGR6, SOBP

Column: pcbi.1010761.s009.xlsx-Epi_GEMs-V5373
Genes (40): NACC2, LOXL2, COL6A3, FCRL3, CPPED1, ZNF91, NATD1, CCL22, IL2RB, PGM2L1, CCDC3, ANKRD36B, LMOD3, INSIG1, GKAP1, SCN3B, PDP2, CCL4L2, PLAAT2, POU5F2, FLOT2, CASP2, INPP4B, LILRB3, GCSAM, DOP1A, PAEP, IGFBP6, CPAMD8, BBS9, CCNB1, RUBCNL, RPA4, NMUR1, JAK3, S100A8, PIK3CB, GALNT7, CEMIP2, GIMAP7

Column: pcbi.1010761.s009.xlsx-Epi_GEMs-V5374
Genes (40): CD200, GK, MLKL, CACNA1A, MARCKS, JAZF1, ZNF74, CLDN15, APOBEC3D, ZFP30, KIR3DL1, TXK, TOGARAM2, RBM47, ZNF91, MINDY1, IPCEF1, SRD5A3, ANKRD55, PFKFB4, NELL2, DDIT4, TNFSF4, CHD8, PIM2, FAP, CXCL5, ARL17B, GTF2H2C, SOS2, FST, FCER1G, C1orf21, TNFRSF9, LRRC32, TNRC6C, DOK3, BCL11A, TASL, KIAA1958

Column: pcbi.1010761.s009.xlsx-Epi_GEMs-V5375
Genes (41): KLHDC7B, HAS2, RBL1, ESYT2, RFLNB, CD40, ARRB1, SYNE3, CDH11, RUNX2, CSF1, ZNF37A, C2CD5, GPR35, CHCHD6, C19orf47, LTC4S, ZNF775, MAL, IPCEF1, BHLHE40, MOB1B, RGS1, OAF, EPHA4, USP9X, MYH11, SP4, ZNF879, PPM1N, GPR155, ZNF793, ZSCAN16, FXYD7, SYP, KLHL17, HASPIN, FNDC1, FAM13C, CCDC30, TMEM170B

Column: pcbi.1010761.s009.xlsx-Epi_GEMs-V5376
Genes (40): MAD2L1, FBLN1, GAS1, SKIC2, SHISAL2A, APCDD1, RRAGD, CXCL5, PCDH1, TNFSF13B, SETBP1, PRICKLE4, OASL, APP, SNTB1, FGD4, KRT86, EGR2, H3-5, TNFRSF10D, NEDD9, NUAK1, GAB1, PRELP, ENPEP, SGSM2, HDAC9, CHST2, DYNLT2, RPS3A, ZNF879, TPK1, KBTBD3, SAT1, H2BC5, USP9Y, SNX22, CCNB2, PLD4, MRPL38

Column: pcbi.1010761.s009.xlsx-Epi_GEMs-V5377
Genes (39): ZAP70, ACVRL1, PPFIBP1, ZNF540, EDN2, ZHX2, KDM5D, CD27, PDGFRB, CD40LG, ACTL8, JAKMIP2, SECTM1, PARP16, ITGA5, SYNJ1, PDE6G, FXYD1, FLOT2, NKG7, TTC16, FBLN7, CAVIN3, LIF, AKAP5, CYTH3, SNAI1, AMPD3, ATP8B4, NDRG1, CCDC30, FMOD, ZNF845, LAIR1, DNAAF1, SULT1C4, TCEAL9, LAIR2, GALT

Column: pcbi.1010761.s009.xlsx-Epi_GEMs-V5378
Genes (39): MBTD1, ZNF420, PCLAF, YPEL2, KLF16, TNFSF14, RFLNB, DNAAF9, ITGAM, CAPRIN2, TGFBI, EPC2, HAGHL, GNLY, ZNF550, TAB3, MIOS, TBC1D31, ZNF518B, ASPM, PGD, FMOD, DIABLO, HOXB3, NCOA7, LRRC7, BCO2, PMS1, THEMIS, USP22, CD52, NOTCH3, ZNF429, MAP2K6, ATP8B4, PRDM1, CTLA4, LY6K, C1orf21

Column: pcbi.1010761.s009.xlsx-Epi_GEMs-V5379
Genes (39): SMIM5, ZNF583, CHI3L2, STS, STX12, TSPOAP1, PRH1, AGER, MPV17L, TBC1D24, PRF1, CXCR3, C5AR2, ARHGEF2, ZNF100, ZNF773, KANK3, ANKRD36, ERO1B, USP51, CCDC102B, KCNA3, MMP10, CCDC146, LIM2, IFIT1, TXK, SHISAL2A, ABL2, H1-2, NUP210, ZMYM3, P4HTM, C1orf21, ERCC6L2, CYBRD1, ZNF577, S100A4, ZNF445

Column: pcbi.1010761.s009.xlsx-Epi_GEMs-V5380
Genes (39): RFESD, RAB33A, CD27, LMO2, ZNF493, SCML4, ENTPD1, RASSF4, PRCP, CABP4, RFNG, GHRL, HSF4, RHOJ, COL10A1, NAMPT, RNF39, SLC16A3, EOMES, KLK11, TSPYL4, PDE3B, DIABLO, HEMK1, DERL3, DNAAF9, CASP10, HHAT, MYL1, FADS3, VSIG1, MGP, PDLIM1, FAM228B, TSPAN4, NAP1L2, GARRE1, WFDC2, ZNF440

Column: pcbi.1010761.s009.xlsx-Epi_GEMs-V5381
Genes (39): GASK1B, BNIP3L, YJEFN3, KLRC2, COXFA4L3, ARHGEF11, SULF1, TBCCD1, SAMD9, TSPAN7, ADAMTS1, LDB2, ADH7, CAV1, CEACAM5, C5orf22, NOCT, SEC31B, MORN3, TLR5, SLC45A3, MAP1A, GEM, PPIAL4G, PRKCQ, PRF1, CCDC7, KIAA0586, CCL3, TMEM80, FILIP1, NPEPL1, CHI3L1, AMY2B, ZBTB34, C10orf95, KRT75, PELI2, COXFA4L2

Column: pcbi.1010761.s009.xlsx-Epi_GEMs-V5382
Genes (38): PRRT2, ZNF831, ACTN1, ACTC1, MYD88, DES, KANSL1, MLLT11, BRICD5, GRB10, PTGIR, IL33, IL1R2, MCAM, BCKDHA, PGF, HK2, UPK1B, C5AR2, EFEMP1, NSMAF, ZNF571, NECTIN4, ZFYVE26, PACSIN1, FSD1, GZF1, CARD11, NFKBIA, HYPK, FAM193A, VNN2, LEF1, GTPBP2, TMPRSS11D, REM2, PI3, RFESD

Column: pcbi.1010761.s009.xlsx-Epi_GEMs-V5383
Genes (37): FGFR1, NUP43, ATG2B, ANTXR2, FRY, ZNF385A, DGCR6, TTC16, RNASEL, NR4A3, CKS2, TCEANC, SNAI2, TBX21, USP18, KCNMA1, CD36, CSF2RB, AQP9, RAMP2, TCIM, SPRR2A, HEG1, DIP2A, SLC49A3, B4GALT1, GCNT4, PIDD1, ZNF324, TNFSF13B, MT1G, HDC, TMEM191C, DUSP5, CSGALNACT2, NR2F1, CXCL17

Column: pcbi.1010761.s009.xlsx-Epi_GEMs-V5384
Genes (38): SMC1A, CTSB, TNC, SP4, CXCL8, CDC20, CST1, TNFSF4, TIGD1, STAT5A, MLLT3, F8, ZNF234, ZSCAN26, CARS2, UPK1B, CFH, PLPPR2, ABCD1, MPV17L, PLB1, DUSP16, MPHOSPH9, MYL11, TMTC1, HOXB3, KIR2DL3, LGALS2, DRC8, FCHSD1, NLK, RABL2A, PTCH2, DUSP4, INAFM1, CHIC1, FXYD6, CPE

Column: pcbi.1010761.s009.xlsx-Epi_GEMs-V5385
Genes (40): SCN1B, KIR2DL3, SLC16A4, DHX58, TMPRSS11D, PREX1, ZKSCAN2, SLC16A7, EDN2, VNN2, MMP7, ZNF891, MAPK8IP3, NDOR1, CD6, RNASE6, IL12RB2, ASRGL1, TNFRSF1B, LUM, LTB, LRIG2, SPOCK2, TMEM144, CDC20, PPP2R2B, FBXL20, CSTB, ATP8A1, OTUD3, SLPI, TMEM88, ZNF571, RAB29, HTRA1, FGD2, PHC1, ALPL, APCDD1, COQ10A

Column: pcbi.1010761.s009.xlsx-Epi_GEMs-V5386
Genes (38): DAPK1, STXBP4, POU5F2, FBLN5, B3GAT1, PATL2, CD200, MAML2, SH2D1B, GKAP1, PCDH1, GPM6B, SLC6A14, SFI1, SIGLEC10, ITGA6, WDSUB1, MORN3, AXL, YPEL4, FHOD1, TRPM2, DNAAF1, RABGEF1, CEACAM6, CYBRD1, PLVAP, CCDC88B, LMO2, CD8B, CEBPB, CRTAM, DEPDC5, BCL6, CLCN6, SHROOM4, FHL1, GZMH

Column: pcbi.1010761.s009.xlsx-Epi_GEMs-V5387
Genes (40): TMEM140, LAT2, HMBOX1, ZNF180, ACTN1, FAXDC2, KCNQ1, SH2B2, SMARCA2, ITGA4, SLC25A30, NR4A2, C2orf42, GIMAP5, DDX51, MAP3K5, NCF1, IPO8, BTBD9, XAB2, NCF4, SLFN12L, IER3, NCKAP5L, GSTP1, CFH, TMOD1, PRKAR2B, SRGN, PLEK, F8, MT1H, IL24, C1QTNF3, CCL18, COL5A2, TRIM66, ENPEP, CD2, MCAM

Column: pcbi.1010761.s009.xlsx-Epi_GEMs-V5388
Genes (36): DPY19L3, ARID3A, NCOR2, OPRL1, EVI5L, DENND1C, H4C3, RAB37, RND1, IL18RAP, PPM1N, C20orf204, GPC3, LTB, CCDC80, ZNF875, TNNC2, GRK3, CD160, BCL2L14, HOXB3, NAIF1, SLAMF6, SOX18, DENND4B, CD19, ELAPOR1, KMO, SCML4, LILRB3, CLCA2, IVL, CSTB, SMARCD3, NBPF3, DCAKD

Column: pcbi.1010761.s009.xlsx-Epi_GEMs-V5389
Genes (36): SCN3B, CD74, WRN, HNMT, NFE2, C5AR1, AGAP2, MBNL3, KIR3DL1, PROSER3, NAALADL1, TMEM176A, LAIR1, AP1S2, ALDH5A1, ATP8A1, HBA2, SERPINE2, APBB1, SLFN12L, ARL11, RPUSD2, RETN, IRF4, TPK1, CLCN7, CYSLTR2, HHAT, MINDY1, APH1B, SPRR2E, OSBPL5, PRRC2B, FBXO46, BANK1, UCHL1

Column: pcbi.1010761.s009.xlsx-Epi_GEMs-V5390
Genes (42): CTSW, EDN2, WNT2, ANPEP, ZNF585B, PDZK1IP1, DLC1, FAAP100, GDF15, C9orf72, HSF4, ATP8A1, ZNF275, ZBTB40, FHIT, MAML3, GRAP2, ITIH5, TMEM140, ZNF585A, MAP2K6, TNFRSF9, SERF1A, PLXNB2, CCDC170, OGFRL1, NLRP12, RPS29, TNFSF8, SEMA3B, OSGEPL1, SULF1, PTCH1, SPOP, FAM174B, NID1, PDGFRL, AEBP1, ZNF765, H1-0, C11orf96, SLC2A4RG

Column: pcbi.1010761.s009.xlsx-Epi_GEMs-V5391
Genes (39): VCAM1, CD7, ZNF675, FANK1, NREP, APBA2, C3, NIBAN2, HERC3, KLK10, RARRES2, DENND11, LYSMD3, FMNL3, PAK1, PLEK, EPHB6, S100A12, RASA4, MYO1F, TIGD1, FAM3D, ARSB, ZSWIM1, ZNF550, MCM7, MAP2K6, RAP1GDS1, RFWD3, ACTR3B, FXYD2, KSR1, OTUD3, CEMIP2, GRAP2, ISG20, CEP170, SRGAP3, AMPD3

Column: pcbi.1010761.s009.xlsx-Epi_GEMs-V5392
Genes (36): SEMA7A, PCSK5, CD160, CCN1, SMOC2, CLEC11A, GCNT4, KPNA5, CA13, ALPK1, ADGRE1, NR4A3, FKRP, KLRB1, SERPINB4, SLC7A6, ENPP4, FAM169A, TNK2, PSAP, GRAMD4, LIMS2, HACD1, AQP3, KLRD1, HBB, NAALADL1, IL9R, FGF4, CCDC9, IRF5, PARP15, VPS45, SOCS1, SLAMF1, TMEM244

Column: pcbi.1010761.s009.xlsx-Epi_GEMs-V5393
Genes (36): THSD1, SH2B2, BICRAL, C2orf42, TADA2B, SPIN4, RPA1, RGS1, NECTIN2, CXCL16, KRT78, OSCAR, CSF1, TNRC6C, BATF, BAMBI, FAR2, F5, SOX18, SPINK6, FAM193A, RNASE1, TTC16, GNG2, ZAP70, ATP6V1B2, LMTK3, ABHD15, CSGALNACT1, BMF, SNAI3, RLN1, ADM5, ZNF628, KCTD12, FNDC3B

Column: pcbi.1010761.s009.xlsx-Epi_GEMs-V5394
Genes (40): PCED1A, ACKR3, TMEM120A, GLCCI1, DKK1, ADGRL2, FAM184B, CAV1, SFI1, ZNF518B, AKNA, PKIG, SHISAL2A, STAT5B, CTSS, ZNF384, ZNF738, KCTD12, GDPD5, TTC21B, SIDT1, LMTK1, SP140, CHI3L2, JAML, TBX21, ZNF689, TSPAN32, ZNF776, MMRN2, SLCO4A1, CIITA, TMEM267, MCM3AP, VSTM1, UGCG, DDHD2, CD74, SPRR2B, CLCA4

Column: pcbi.1010761.s009.xlsx-Epi_GEMs-V5395
Genes (34): FPR3, CD302, ADH7, AGAP4, CCP110, MAML3, NPDC1, ZNF880, CHN2, PDGFD, PACSIN1, DUSP1, GATD3, DMKN, CLDN14, USP9Y, IFITM10, ZCCHC2, RAP2C, COX7A1, ADAT1, CPNE7, REM2, ZXDA, RAB33B, CLIC5, CCDC180, SCEL, FOXJ2, LRIG1, MME, GALNT11, GREM1, LYPD3

Column: pcbi.1010761.s009.xlsx-Epi_GEMs-V5396
Genes (38): FBXO48, ZNF280C, RHEX, CHIC1, ASAP1, TIAM1, EXTL3, SIN3A, GCNT2, HIP1R, SLCO2B1, AMT, MXRA5, COQ10A, VPS9D1, CST3, C11orf21, TNS2, ADAP1, SERPINB9, ZBTB40, HBA1, ZBTB22, CEP170, ABCC10, HOXB4, NOTCH4, APLN, CNR2, FCRL3, ARMCX4, RADX, RAB30, LIPH, CXCL14, TACC3, MAP9, CCL17

Column: pcbi.1010761.s009.xlsx-Epi_GEMs-V5397
Genes (38): MYB, USP32, TGFBI, NOXA1, SRCAP, MS4A2, SIK3, LRP1, RASA4, PSCA, SBSN, CD244, ZHX2, ZSWIM4, ZFYVE28, BIRC5, STX11, MARCKS, FAM177B, ANGPTL4, COL5A1, ARMC7, LMOD3, SELENOP, ZNF440, NPIPA1, LIPT2, TRAPPC10, GNG2, COX7A1, PAX5, PRH1, GZMM, P2RY8, ASRGL1, SLCO4A1, ABCA1, TRAF1

Column: pcbi.1010761.s009.xlsx-Epi_GEMs-V5398
Genes (40): DIP2B, ACTR3B, ALPL, NEK9, FGFBP1, NAP1L5, SUMO4, MYOM2, IFI44L, TMEM204, FDXACB1, USP6, IRAG2, FCRLA, KIR2DL1, CD55, ADHFE1, MTHFSD, ZNF606, THAP12, ELF4, C1orf162, CD22, IDNK, ZNF134, ZBTB22, LCN2, GASK1B, TNFSF15, FADS3, OLFML3, DNASE1L3, ADH7, MMP12, PRCP, ARMCX3, STYX, SLC27A3, CORO1C, SIK3

Column: pcbi.1010761.s009.xlsx-Epi_GEMs-V5399
Genes (36): FTH1, BANK1, ZNF844, S100A11, EIF5A2, ST3GAL5, MFSD8, KLRB1, PACSIN1, RINL, RGL4, PILRA, EFEMP1, TMCC3, TPCN1, CLEC5A, ASB2, CD69, TMEM176B, GPR65, AMPD2, C2CD4B, PDGFRB, H2BC21, MARCO, SLC23A2, TEP1, HACE1, ACOT4, ARMCX4, GIPR, MS4A6A, MTHFR, PGAP3, ARMC7, A2M

Column: pcbi.1010761.s009.xlsx-Epi_GEMs-V5400
Genes (42): CR1, CPAMD8, TAPT1, DPYSL2, CD160, GCNT4, NAP1L3, IL33R, DNASE1L3, IL18R1, LRRC32, UTS2, PFN2, EFHC1, GAB1, CDK5R1, TSPAN1, KCNK6, OTUD7A, ZFYVE26, FZD3, ZNF761, ALDH3B1, ZNF419, RPS29, SCML4, RABL2A, RUFY2, SLA2, DOP1B, ZBTB20, PRPS1, RNF157, IGIP, BST1, HDIP1, DOCK11, S100Z, USP9Y, MMP17, RHPN1, MS4A1

Column: pcbi.1010761.s009.xlsx-Epi_GEMs-V5401
Genes (39): C19orf38, CCDC50, SLC14A1, TXK, CDKN1C, TLR10, DOCK2, QSOX1, SETBP1, TGFB3, POLG2, TIGD1, THBS2, EMILIN2, SPON1, DAPK2, IGF2, CD69, ADAMTS1, NFAM1, PLEKHO2, TCAP, CALHM6, LMTK1, SPATA6, RBKS, RGS3, LRG1, FCSK, EMP1, ADAM19, RND1, OTULINL, INAFM2, BRPF3, CA9, WASHC4, SPRR3, TNFSF14

Column: pcbi.1010761.s009.xlsx-Epi_GEMs-V5402
Genes (39): ADGRG3, MMP9, TBC1D31, SH3BGRL2, SMKR1, GSDMB, LYRM7, CSF3, TOX2, OMD, CDK13, MNMIP1, MAP3K14, ETFBKMT, ZNF592, TPSAB1, SLFN12L, GSN, NICN1, CLCN5, CTSD, KLRD1, FCHO1, NUAK1, DENND1C, TNFRSF11B, CLDN5, KDM1B, PLPP1, MAP1LC3B2, NAPEPLD, ZNF841, DCP1B, CD79A, MAST3, PAQR6, MYC, CHCHD6, AGO4

Column: pcbi.1010761.s009.xlsx-Epi_GEMs-V5403
Genes (42): DMKN, VPS13A, ZBTB37, TNFSF10, PIK3CG, RNASE7, ZNF441, DMXL1, TMEM156, NCF4, CLDN11, TMPRSS11E, SLC51A, TYMP, TRIM46, SEMA3A, MFAP4, PLAAT2, TBC1D24, PRAM1, CPPED1, LRRC2, ZNF10, SESN2, TAF1C, STC2, PLEKHO2, IVL, SIRPB1, BPIFB1, RLF, EPHA4, KLHL26, SERPINB8, MKI67, PPP2R2B, MAP9, SLCO4A1, MOB1B, EPS8L1, IER5L, CES4A

Column: pcbi.1010761.s009.xlsx-Epi_GEMs-V5404
Genes (38): PCOLCE2, PABPC3, DAPK2, RINL, ROBO4, HENMT1, SPINK6, B3GNT5, MMRN2, SLC16A10, VAMP1, PKIG, ABCD2, NBPF10, NICN1, CSF2RA, BRICD5, RRAD, TTC12, C2CD2L, JAZF1, PRDM1, ZNF224, CTSW, MMP3, CHN2, A2ML1, CEP128, PIGR, FCRLA, RBM34, GALNT7, SLC16A3, ADPRH, TMOD2, SPON2, TUT1, TRAT1

Column: pcbi.1010761.s009.xlsx-Epi_GEMs-V5405
Genes (37): GPX1, SOD2, PLPPR2, RADX, PI3, CD247, SYT15, PAXIP1, SPATA6, SGSM2, SELE, CX3CR1, MTO1, NCR1, CDH11, ZNF225, ARL11, COL5A3, CLEC7A, ZNF319, KRI1, EGR1, CES1, RENBP, SH2D1A, KLHL17, GZMH, CPQ, FZD10, CXCL14, PLCB1, SRGAP2, ITK, ZNF641, TNNI2, DRC2, KLF12

Column: pcbi.1010761.s009.xlsx-Epi_GEMs-V5406
Genes (41): PFKFB4, CD6, STRADA, ATM, NSG1, MFAP5, ZFPM1, NOTCH1, HSD11B1, TRMO, BST1, CHST13, FMO4, MRPL38, CLMN, HAS2, RMDN2, CCDC30, BEX5, INTS6L, IFNG, FBN1, FANCB, SCGB3A1, H2AC20, AMTN, MIB1, SORT1, C1orf54, GZMH, NUPR1, GPR18, SFRP1, ATP8A1, GPR160, C1QC, COLGALT2, KLHL17, TMTC1, POSTN, SPINT1

Column: pcbi.1010761.s009.xlsx-Epi_GEMs-V5407
Genes (42): TUBA1B, FBN2, ZBTB39, TBCCD1, IFITM10, PRG4, SESN1, ZBTB10, CEP126, UBAP1L, ST8SIA1, OPRM1, FXYD2, ADAP2, ZBP1, RAB33A, ZNF284, RIC3, CTC1, ENPP5, ASB2, ARPIN, CPVL, CPAMD8, CDK5R1, PRKCQ, ITPKB, ZNF440, RGS1, PLAT, RAPGEF3, GSDMB, GCC1, TGM1, ZNF347, DRC12, C1QC, CXCL1, DEFB4A, PDE6B, SLFN11, DNAAF1

Column: pcbi.1010761.s009.xlsx-Epi_GEMs-V5408
Genes (36): LGALS9B, SLC40A1, PIGM, HAVCR2, ZDHHC2, IKZF4, ARMC7, SOBP, NBPF20, DEFB4A, SLC14A1, CD6, SELENOM, PRKCB, BRF1, BLOC1S6, CTSG, TIGD1, SERP2, EID2B, GEM, NBPF19, CD300A, PIDD1, SLITRK4, ELN, GIMAP6, SBK1, SPMIP4, OLFML2B, EHF, GIMAP7, ENPP5, SFXN3, BCKDHA, CD3G

Column: pcbi.1010761.s009.xlsx-Epi_GEMs-V5409
Genes (38): MYBL1, SLC12A6, WFDC2, FBP1, SPATA13, HOXD9, GSN, ZNF844, SPON2, PHF21A, IL17RB, CYP4V2, MYL2, CHML, IRF5, AKR1B10, SLC16A13, PAQR3, MAL, CARMIL2, ZNF200, PDZK1IP1, IPCEF1, CD24, AKAP7, ADM, GRHL1, RAPGEF2, MMEL1, ZNF669, TOGARAM2, LGALS7, QTGAL, NXPE3, RHOU, FXYD2, FGL2, PDE3B

Column: pcbi.1010761.s009.xlsx-Epi_GEMs-V5410
Genes (38): GUCY1A1, PTHLH, MTUS1, GNG2, RASSF4, ITPKB, FAM174B, LRRC15, GNG11, ARAP3, C19orf47, FGD4, ARHGAP26, DOCK10, PRPF39, RGS3, MYB, GDF15, SERPINB13, SLC46A3, ADTRP, LTC4S, NCCRP1, POSTN, CLU, SERPINE1, PDE9A, SFXN5, MLKL, SPRR2D, LRRN3, RAPGEF3, NUPR1, KCNK6, HHEX, PLVAP, ATG9B, PDGFA

Column: pcbi.1010761.s009.xlsx-Epi_GEMs-V5411
Genes (39): EMB, CD244, CLDN1, PTPRJ, ADTRP, MT1E, NIBAN3, FILIP1L, MRE11, CA13, LPL, PHACTR1, EOMES, MMP19, GAPT, LASP1NB, MED26, FBXL17, MICAL1, NRF1, SYT5, ZNF10, H4C5, ZNF701, EAF2, ATXN1L, PKIB, S100A12, KCNE1, MAP2K6, HMOX1, TADA2B, TP53INP1, ACP5, AFF1, CEACAM6, WBP2NL, SERPINB7, CD86

Column: pcbi.1010761.s009.xlsx-Epi_GEMs-V5412
Genes (40): EPCIP, ZNF429, PLEKHO2, STXBP5, GPHRB, DENND5A, SERP2, IL17RB, ERCC6, ESR2, ASPN, MARCO, CD300E, NOTCH4, PELI3, KCNQ1, ZNF347, TMEM135, MYLK, VWA5A, REM2, MYBL2, BCL2A1, PCSK5, SBSN, MATN3, PGGHG, ZNF740, TMEM86B, MYO5A, NNMT, PDE4A, HIC2, TMEM244, KLRC1, ZNF28, C6orf132, DOCK10, CD160, RGS13

Column: pcbi.1010761.s009.xlsx-Epi_GEMs-V5413
Genes (38): RFXAP, MPP7, CSF2RB, IFITM10, SSBP2, PGLYRP2, KRT6C, RPL3, FANCB, TMIGD2, SLCO2A1, PAX5, ST8SIA1, LIN37, ASRGL1, PHKG1, APOL2, ADGRG5, PPP2R2B, STIM2, TLR2, THSD1, ZNF605, PCLAF, EPB41, LIN7A, ZNF383, GMEB2, LGALS7B, CKM, DDHD1, ZNF302, C11orf96, TNF, TAS2R4, PPM1L, GPBAR1, G0S2

Column: pcbi.1010761.s009.xlsx-Epi_GEMs-V5414
Genes (40): TINAGL1, DNAAF2, SRGAP2, AKR1B10, USP32, CD9, PLPPR2, SESN2, TRIM73, ADAMTS1, MXRA8, PMP22, TP53INP2, CST7, ZNF563, PLA2G7, ERMP1, PM20D2, SHLD2, CD79B, SOX18, CD55, MAPRE2, SERPINF1, NPIPA1, RABGAP1, SYNM, TMEM143, ENC1, PDK1, MPP1, FTH1, CACNA2D3, USP20, ZNF740, TMPRSS11D, PELI2, INSIG1, SYNJ1, DRC2

Column: pcbi.1010761.s009.xlsx-Epi_GEMs-V5415
Genes (40): RBM43, MYO6, IL11RA, HAVCR2, DGKE, CALHM6, NPHP3, LMO7, RARRES2, RUBCNL, MPP1, TANGO6, RAB33B, SPNS2, TNFSF13B, SOD2, SDR42E2, CTHRC1, PPBP, MAP3K12, GNG2, MRPS24, PRR5L, RRAGB, SLC7A11, CCDC170, VCAM1, XCL2, ZNF736, CLDN5, VIPR2, CD34, UTS2, MMRN2, ZNF678, PTGER2, LRRC37B, PPIC, CLEC11A, CCDC7

Column: pcbi.1010761.s009.xlsx-Epi_GEMs-V5416
Genes (39): BCO2, ZCCHC18, SLC10A7, SMIM1, ULK3, ZNF700, EPS8L1, HK2, IRAK3, SLC7A6, FBP1, CD8B, SLC26A2, GALC, PTGS1, L3MBTL4, SLX1A, FBN2, CMTM2, IPCEF1, ZBTB25, TBX21, ZNF16, CTSL, PCDH1, SECTM1, ACKR4, ZNF25, S100A12, SLFN11, USP51, PRKCH, IL23A, IL36G, MYH11, KDR, XCL2, ARSB, PPP2R5A

Column: pcbi.1010761.s009.xlsx-Epi_GEMs-V5417
Genes (41): FBLN2, KPNA2, TRIB3, MAGEE1, SERPINE2, ASAH1, BAMBI, LMNB1, B3GNT7, CCL28, LYPD2, DUOX2, CYSLTR1, ZNF573, PPP2R2B, CXADR, ZNF345, PIP, TMPRSS11A, IRGQ, AGK, LRCOL1, LY9, LCE3D, SARDH, ZNF564, JAG2, FXYD7, LIPA, KLHL26, TMOD2, SEZ6, CREB3L2, LMTK3, DSTYK, TCAF2, ZNF551, SLCO2B1, FCRL3, ZDHHC18, ZBTB14

Column: pcbi.1010761.s009.xlsx-Epi_GEMs-V5418
Genes (46): RNF113A, PROK2, RUNX2, VAV1, SLC16A3, PARP15, MMP19, ZNF2, AMY2B, OMD, GATA2, SULF1, IL1RN, AKAP12, PCDH17, SLC6A14, RBP1, GZF1, CDK6, DOCK10, LIG4, PRR12, PLXDC2, AOAH, KLRK1, FRAT2, EPB42, DTX3, S100A7, GGT1, SLC27A2, APCDD1, FXYD7, OCLN, SH2D2A, FCRL1, NR2F1, SAMD3, SLC9A8, KLHL6, PRCD, ZBTB7B, TNS2, SERPINB8, ARRDC4, PCNX1

Column: pcbi.1010761.s009.xlsx-Epi_GEMs-V5419
Genes (39): PARD6A, PIK3AP1, LAG3, STMN1, AGO3, P2RX7, USP28, LRRC8C, RIPK3, ZNF583, NTRK1, PIGR, CYP24A1, FAM184B, GAS7, CD74, MGST1, RND1, MICAL3, GPX3, IL1B, AKAP12, GADD45B, LGALS3, CYB5R5, PPP1R3F, FANK1, SNTB1, PLEKHB1, SATB1, TNFSF10, CLDN5, ABCA4, ZNF773, KLHL17, RLF, KLRC4, WARS1, ARRDC5
